Source: Rummagene, which extracts columns of genes from supplementary tables. Genes are given as human symbols even where the study used another organism, and not in the table's order.

Genes (7): S1PR1, OPRK1, CXCR4, HRH1, OPRL1, DIO3, TUBB4B
Column: CMMM2013-486125.nxml--Target_names
Caption: MODELLER indicate that the accuracy of these targets depend on the energy functions. In **Table 3**  Comparison of MEM and E′CXCR4KOR1D3A2AKOR3Beta2

Genes (5): TUBB4B, DIO3, OPRK1, CXCR4, OPRL1
Column: CMMM2013-486125.nxml--Target
Caption: MODELLER indicate that the accuracy of these targets depend on the energy functions. In **Table 3**  Comparison of MEM and E′CXCR4KOR1D3A2AKOR3Beta2

Paper: PMC3608176
